Paper: PMC10356096
Source: Rummagene, which extracts columns of genes from supplementary tables. Genes are given as human symbols even where the study used another organism, and not in the table's order.

Column: JAH3-12-e028447-s003.xlsx-Sheet1-Table_S2_Genes_with_significant_differential_expression_FDR_0_005_LogFC_1_and_LogFC_-1_
Caption: 4105 different RNAs detected, whereas patients with postcapillary PH had 4000 RNAs detected (Figure **S2**)  Figures S1–S3  Click here for additional data file
Genes (254): ABCA7 ACSL3 ADA2 ADSS2 AFG3L2 ALG5 ALOX5AP ANAPC4 ANKRD28 ANKRD36B ANKRD44 ANO10 ANO2 AOAH AP1G2 ARHGAP26 ATG16L2 ATG7 ATIC ATM ATP13A1 ATP2B1 ATP5ME ATR BLTP3B BST1 BTAF1 C1orf87 C6orf62 C9orf72 CAND1 CANX CCDC175 CCDC47 CCT3 CD19 CD3D CD3E CD4 CD53 CD79B CDKL1 CHMP7 CIAO2A CLASP1 CLEC12A CLEC2B CLEC2L CLEC7A CPD CPEB4 CPVL CSF1R CTSH CTSS CWC22 CYRIA CYTIP DCAF13 DDX60L DHRS3 DHX15 DIAPH2 DNAJB11 DNAJC10 DNM3 DNTTIP2 DUSP6 EFHC2 EIF2AK2 ELP2 ERAP2 ERBIN ESYT1 EXOC2 FCGR3A FCMR FCN1 FIG4 FTH1 GALC GART GFI1B GLIPR1 GZMA HDAC8 HEXB HM13 HNRNPDL HSP90B1 HVCN1 IARS2 ID2 IFI44L IFNAR1 IGSF6 IL13RA1 IL2RG IL7R ING3 INTS3 IPO9 IQGAP1 ITGA4 ITGAL ITK JAML KLF10 KLF2 KSR1 KYNU LEF1 LGALS2 LILRB2 LOXL3 LRPAP1 LY86 LYZ MAPK10 MARS1 MCUB MEIS1 MIA3 MICAL1 MINDY1 MS4A1 MS4A6A MSH3 MX1 NAAA NADSYN1 NCKAP1L NCSTN NDUFAB1 NDUFB2 NDUFB5 NEK4 NELL2 NICOL1 NLRP1 NOL11 NRGN NSMAF NSMCE4A NSUN2 NUP155 NUP205 NXF3 OGT OTULINL OXA1L PARL PARP12 PARP4 PDE7A PDGFA PDIA4 PDIA6 PGGHG PILRA PLBD1 PLCB2 PLXDC2 PLXNC1 PNISR PNRC1 POLR3G PPDPF PPIB PPP1R21 PPT1 PRAM1 PRCP PRKAB2 PTCD3 PTPN22 PTPRC PTPRE PTPRS PVALB RAB11FIP3 RASSF4 REV1 RGL2 RGS2 RNF149 RNF168 RPL23A RPL27 RPL31 RPL32 RPL34 RPL37 RPL37A RPL38 RPL9 RPS12 RPS13 RPS15A RPS21 RPS24 RPS27 RPS29 RRBP1 SAMHD1 SANBR SCPEP1 SEC11C SELL SENP7 SERPINA1 SH3KBP1 SIAE SIDT2 SIPA1L1 SLC20A1 SLC36A4 SLC7A7 SMARCD3 SMCHD1 SNAPC3 SND1 SORL1 SP110 SP140 SPG7 SPPL2A SPTLC1 SRSF5 STK17B SULF2 SUPT20H SYTL4 TBL1XR1 TCF7 TGFBI TMC6 TMEM120A TMEM131 TMEM70 TPM2 TRAPPC11 TTC17 TTN TUBGCP6 TXK USF2 USP5 USP9X UTP4 VAV1 VCAN XAF1 XBP1

Column: JAH3-12-e028447-s003.xlsx-Sheet1-Unnamed_1
Caption: 4105 different RNAs detected, whereas patients with postcapillary PH had 4000 RNAs detected (Figure **S2**)  Figures S1–S3  Click here for additional data file
Genes (254): ABCA7 ACSL3 ADA2 ADSS2 AFG3L2 ALG5 ALOX5AP ANAPC4 ANKRD28 ANKRD36B ANKRD44 ANO10 ANO2 AOAH AP1G2 ARHGAP26 ATG16L2 ATG7 ATIC ATM ATP13A1 ATP2B1 ATP5ME ATR BLTP3B BST1 BTAF1 C1orf87 C6orf62 C9orf72 CAND1 CANX CCDC175 CCDC47 CCT3 CD19 CD3D CD3E CD4 CD53 CD79B CDKL1 CHMP7 CIAO2A CLASP1 CLEC12A CLEC2B CLEC2L CLEC7A CPD CPEB4 CPVL CSF1R CTSH CTSS CWC22 CYRIA CYTIP DCAF13 DDX60L DHRS3 DHX15 DIAPH2 DNAJB11 DNAJC10 DNM3 DNTTIP2 DUSP6 EFHC2 EIF2AK2 ELP2 ERAP2 ERBIN ESYT1 EXOC2 FCGR3A FCMR FCN1 FIG4 FTH1 GALC GART GFI1B GLIPR1 GZMA HDAC8 HEXB HM13 HNRNPDL HSP90B1 HVCN1 IARS2 ID2 IFI44L IFNAR1 IGSF6 IL13RA1 IL2RG IL7R ING3 INTS3 IPO9 IQGAP1 ITGA4 ITGAL ITK JAML KLF10 KLF2 KSR1 KYNU LEF1 LGALS2 LILRB2 LOXL3 LRPAP1 LY86 LYZ MAPK10 MCUB MEIS1 MIA3 MICAL1 MINDY1 MS4A1 MS4A6A MSH3 MX1 NAAA NADSYN1 NCKAP1L NCOR2 NCSTN NDUFAB1 NDUFB2 NDUFB5 NEK4 NELL2 NICOL1 NLRP1 NOL11 NRGN NSMAF NSMCE4A NSUN2 NUP155 NUP205 NXF3 OGT OTULINL OXA1L PARL PARP12 PARP4 PDE7A PDGFA PDIA4 PDIA6 PGGHG PILRA PLBD1 PLCB2 PLXDC2 PLXNC1 PNISR PNRC1 POLR3G PPDPF PPIB PPP1R21 PPT1 PRAM1 PRCP PRKAB2 PTCD3 PTPN22 PTPRC PTPRE PTPRS PVALB RAB11FIP3 RASSF4 REV1 RGL2 RGS2 RNF149 RNF168 RPL23A RPL27 RPL31 RPL32 RPL34 RPL37 RPL37A RPL38 RPL9 RPS12 RPS13 RPS15A RPS21 RPS24 RPS27 RPS29 RRBP1 SAMHD1 SANBR SCPEP1 SEC11C SELL SENP7 SERPINA1 SH3KBP1 SIAE SIDT2 SIPA1L1 SLC20A1 SLC36A4 SLC7A7 SMARCD3 SMCHD1 SNAPC3 SND1 SORL1 SP110 SP140 SPG7 SPPL2A SPTLC1 SRSF5 STK17B SULF2 SUPT20H SYTL4 TBL1XR1 TCF7 TGFBI TMC6 TMEM120A TMEM131 TMEM70 TPM2 TRAPPC11 TTC17 TTN TUBGCP6 TXK USF2 USP5 USP9X UTP4 VAV1 VCAN XAF1 XBP1

Column: JAH3-12-e028447-s001.pdf-0-Unnamed_0; JAH3-12-e028447.pdf-5-Unnamed_0
Caption: a previously established and standardized methodology, with minimal leukocyte contamination and platelet activation (Figure **S1A**)  Data S1  Click here for additional data file
Genes (11): ALG5 CLEC12A CPVL LEF1 MS4A6A NELL2 OTULINL PLXDC2 PLXNC1 SELL SH3KBP1
